Paper: PMC4506514
Gene lists read by software from the paper's tables and supplementary files (Rummagene). Names were converted to human gene symbols, whatever the organism studied; row order is not kept.

Column: ncomms8557-s8.xlsx-Sheet1-Unnamed_2
Caption: Supplementary Data 7Validated fusion transcripts detected in RNA sequencing
Genes (10): FOXO1, CCDC32, NSD1, UBXN2A, KRT6B, THRAP3, RPS24, SLC24A3, DOHH, GIP

Column: ncomms8557-s8.xlsx-Sheet1-Unnamed_3
Caption: Supplementary Data 7Validated fusion transcripts detected in RNA sequencing
Genes (10): CBX3, ATAD2B, TRAPPC3, KRT6A, RPS11, PAX3, CBX1, ZNF346, PIP5K1C, DTD1

Column: ncomms8557.nxml--Gene
Caption: discovery cases (Supplementary Data 3). Overall, 56 mutations were found in the 14 genes (**Table 2**)  Detected mutations in 60 rhabdomyosarcoma cases by targeted deep sequencingFGFR4/RAS/AKT pathway totalFGFR4PTPN11GAB1PIK3CAPTENHRASKRASNRASNF1TP53FBXW7BCORARID1AROBO1
Genes (18): ARID1A, ROBO1, BCOR, FREM2, KRAS, TTN, KIF21A, NLRC5, GAB1, DNAH5, COL5A2, AKAP9, TP53, PTPRO, NEB, PTEN, PXDNL, NPAP1

Column: ncomms8557-s16.xlsx-Sheet1-Unnamed_3
Caption: Supplementary Data 15Pathway analysis for gene list of A1 vs. A2
Genes (6): TH, NRTN, NOS1, NMNAT3, RHOD, UNC5B

Column: ncomms8557-s3.xlsx-Sheet1-Unnamed_1
Caption: Supplementary Data 2List of detected mutations by whole exome sequencing
Genes (526): FREM2, MTUS2, PPP1R9A, ZFC3H1, PTPN3, CDH13, SUSD4, SLC6A11, IQCN, GCNT2, CCR8, PRPH, EPHA2, CTNND1, MFSD8, PLA2G4D, ABLIM1, SEC16B, TRPV5, NPAP1, ACAN, ZNF248, MUC6, GATC, CNTROB, TNNI3K, HIVEP2, EPAS1, PTPRN2, LMOD1, ZBTB39, RAI2, GK2, SCN10A, GC, DDC, ZC3H10, PRSS37, CATSPERB, ATG7, MAP3K4, CCDC175, HTR4, PRODH2, SP140, HPCA, MAP3K6, SUSD6, SLC26A4, RANBP17, GRHPR, GOLGB1, ZNF276, SGIP1, NLRP9, PCLO, RFPL4A, PCNX2, PRELID2, TTI2, PDP1, ABCA10, EDEM3, PGLYRP1, CACNA2D1, TBX21, KLK15, OR14C36, ORC2, LRRK2, RIPK4, PABPC4, OR6T1, ZKSCAN8, SLC11A2, LRRC27, YWHAB, CYP2C19, PFKFB3, SMOC1, MAP3K7, ZNF407, PAK5, SI, NUTM1, FNDC1, DCTN1, SCN9A, RAD51AP2, AMER3, PRDM6, LGALS2, RNF13, ZNF804B, TUB, GAB1, IL31RA, VPS41, ERCC2, ARHGAP32, SLITRK2, ATOX1, DSG3, UBTF, S100A8, KMT5A, PRPF39, VPS4B, PCNX1, FLNC, BSN, CSTF2T, ZSCAN29, TRIM31, GOSR1, DROSHA, SPO11, CEP350, SPTBN1, TNRC6B, TENM4, ZBBX, TOGARAM2, CYB5R5, PIK3CG, SVOPL, YTHDF1, NOTCH2, GIMAP6, RGMB, EGR4, EDEM2, MID2, TKTL2, OR5AP2, ATPSCKMT, SLC25A20, ERBB3, ZNF496, SPG11, ATP8A2, GTF3C6, LUC7L2, PTP4A3, LRRFIP1, NDUFA12, KRR1, TRPC5, ARAP2, NIPBL, CBL, NARS1, BCO1, OR2G3, PLD1, NOLC1, HOXB3, LBP, B3GALT5, ACR, IL11RA, PPP4R3B, ZNF235, GEMIN5, KCNH6, OR9Q2, CHD7, BRWD1, TRRAP, ENO1, CSKMT, GPAM, EIF4G1, SLCO1C1, CD69, ROBO1, UBR3, MBD5, FREM1, OAS3, ZDHHC9, SLC28A2, TPTE2, SLC5A5, GZMK, COL4A1, ESRP1, MAPK8IP3, PXDNL, PSPC1, MAP4K3, KRT85, TGM4, NEB, KIF15, NEK2, VWA8, CLPB, TCTN3, UNC5D, F8, CLEC6A, PTPRC, MASP1, CAD, NEO1, ZNF484, PTPN14, DMP1, FOXA1, NUCLEOLIN, CELSR1, ARHGEF16, CDK17, GRK7, ARB2A, ARHGAP18, OR8U1, SNTG2, NPAT, TRAPPC9, OR51B4, BDP1, UNC5C, CCN6, PMPCB, GLI4, ARHGAP40, CAP2, BIVM, CNTN6, USP4, R3HDM2, CADM1, ALPP, TRO, UMODL1, ABHD5, BLM, PHF1, MED22, CDH26, SRSF6, TTN, SPATA2, EEA1, LRRN1, SPOPL, QRICH1, RBM15, STX16, GCSH, SMARCA2, KIF21A, PTPN11, BTN1A1, NF1, EPM2AIP1, SLC16A9, TMEM108, SERPINA3, POLQ, MYBPC1, ZNF436, EPHB3, PDE7B, ATP6V1H, KRAS, SIK2, GDPGP1, PUM3, CLDND1, ZNF382, ANKHD1, RNF43, PAPPA, NEFH, HBS1L, PPME1, CWH43, KIF6, TOP1, CHKB, ARID1A, NACA, CNN3, MBD4, ATRNL1, COLEC11, EYA1, CCAR1, SEMA6D, ZFP28, GPN2, PPP2R2C, TAF1C, MEF2A, AKAP6, MED13L, PI3, BARHL1, CD163, ABCC1, TMEM98, FREM3, PGM1, HPR, ARID5B, MAPKAP1, GOT1, TTF1, MYO10, MYH7, RANBP2, TAF6, PDC, C8orf76, ADAMTS17, OR9G4, GLIS3, SLC37A3, REG1A, PROKR2, SIRPB2, TCEA3, EFHB, CRISP2, PPP1R21, SSB, AKAP9, FBXO39, COL14A1, SPATA31A6, TDG, EIF3L, NRAS, DPP4, TRIM37, ZNF415, C1orf87, SIGLEC5, DCHS2, SORBS2, HMCN1, FAM227B, ARHGEF18, FLNB, NFYA, PCDH11Y, GPRC6A, NEURL4, EWSR1, ATP8A1, NDC1, ADAM33, SLC38A7, ITGAE, CFAP47, EPHA10, ADGRF4, ALPK3, APBA1, REPS1, SLC3A2, RBFOX1, DMBX1, CLDN17, SMCHD1, RICTOR, OPLAH, ARSK, DMKN, GFI1B, TNIP3, ZC3H7B, DDX3X, ENG, KLHDC10, KIF2B, OR10C1, TFG, MDGA1, HBG2, KIF16B, NOL11, DLX4, RXFP1, CDKN2A, SLC6A13, OSBP2, XIRP2, FRMPD4, NFS1, PIK3CA, ANK2, ALK, ANKRD36, HECW1, CNOT10, CPAMD8, PTPRT, TUBGCP5, ZFYVE9, PCED1A, SMPDL3A, ZXDA, SMAD9, CR1, PODXL2, HERC1, CTPS2, SERPINA4, WNT7A, KRT23, SHROOM4, UGT1A4, PPAN, RYR3, ABCA5, MYCBPAP, RBMX, SH3TC1, HSD17B6, COL20A1, TFEC, ITGA8, LAMP1, DNAH17, MRPL2, CACNA1G, BCOR, PLBD1, EFEMP1, GCNT4, SPTBN2, ATP11B, ACOT12, ANK1, C6, MRTFB, FGD5, DHRS4, NMUR2, PTPRO, SLIT3, MYO15A, RFFL, SUMF1, MTMR11, ABCA4, VEGFC, GPR26, FBXL17, ADAMTS12, WDFY4, PCDH9, MYLIP, CIP2A, ENPP3, DNAH5, NLRP7, KIF12, EYS, MYO1A, POU2F3, COL1A2, PCDH7, FAM114A1, ALAD, HECTD4, COL5A2, P2RY12, ZER1, TSPAN9, SWAP70, MKI67, PMEL, SLC26A11, ALMS1, PTEN, RGPD3, ENPP6, IRF2, ZNF318, CD93, GBF1, FGFR4, DNAH11, TDRD12, DDB1, LRRC37A3, FCRL3, NKTR, CLCA4, LONRF1, GJA5, C5orf46, NAT1, SPRR3, XPO4, BPIFB4, SH3RF1, AADACL4, SLC23A2, CRYBG2, PCDHGA7, NLRC5, MYEF2, NDST4, GUCY1A1, MAGEC1, SORBS1, TP53, PRX, AKR1A1, CCDC144A, COL27A1, CEP44, ZNF343, DMPK, NBAS, TECTA, CNOT12, USP26, TNFAIP3, FANCM

Column: ncomms8557-s12.xlsx-Sheet1-Unnamed_3
Caption: Supplementary Data 11Pathway analysis for gene list of E1/E2 vs. A1/A2
Genes (13): TLX2, PTEN, NOS1, NR1I2, NPY, F7, TNFRSF10C, RHEB, COL6A3, IL36R, GATA4, SALL4, EPHA1

Column: ncomms8557-s11.xlsx-Sheet1-Unnamed_4
Caption: Supplementary Data 10Differentially methylated probes between cluster A1 and A2
Genes (17): AMPD3, CYTL1, DMRTA2, RHOD, NRTN, NMNAT3, UNC5B, XKR8, NOS1, SPAG17, ALS2CL, OTX2, CILP2, VILL, SPIB, GLIPR1L1, ABHD8

Column: ncomms8557-s5.xlsx-Sheet1-Unnamed_1; ncomms8557-s18.xlsx-Sheet1-Supplementary_Data_17_Primer_sets_for_targeted_deep_sequencing
Caption: Supplementary Data 4List of detected mutations by targeted deep sequencing
Genes (14): HRAS, PTPN11, NF1, FGFR4, ARID1A, NRAS, PIK3CA, TP53, GAB1, BCOR, KRAS, PTEN, ROBO1, FBXW7
